Paper: PMC9248239
Source: Rummagene, which extracts columns of genes from supplementary tables. Genes are given as human symbols even where the study used another organism, and not in the table's order.

Column: pathol-2022-03-199.nxml--Gene_partner_involved
Caption: The most frequent NTRK gene fusions in high-grade uterine sarcomas are shown in **Table VIII**  NTRK gene rearrangements in high-grade uterine sarcomas-endometrial stroma sarcomas (modified from Akaev et al.)TPRLMNATPM3RBPMS(p12;q25.3)EML4(p21;q25.3)STRN(p22.2;q25.3)
Genes (6): EML4 LMNA RBPMS STRN TPM3 TPR
